Paper: PMC10838262 (part 1 of 2)
Gene lists read by software from the paper's tables and supplementary files (Rummagene). Names were converted to human gene symbols, whatever the organism studied; row order is not kept.

Column: 18_2023_5107_MOESM7_ESM.xlsx-NAT10-RIP-1_n_NAT10-RIP-2-Unnamed_13
Genes (1972): A3GALT2 AAR2 AATF ABCA1 ABCA7 ABCB4 ABCB6 ABCC10 ABCF3 ABHD17A ABL1 ABL2 ABR ACIN1 ACP6 ACSF3 ACTB ACTG1 ACTN1 ACTN4 ACTR3C ACVRL1 ADAM30 ADAMTS1 ADAMTS13 ADAR ADAT1 ADCY6 ADD1 ADGRG3 ADGRL2 ADNP ADRA1B ADRM1 ADSL ADSS1 AEBP2 AFAP1L1 AFDN AFF1 AFF4 AFG2B AFG3L2 AGAP3 AGAP4 AGAP6 AGMAT AGPAT2 AGPAT3 AGR2 AGRN AHCY AHNAK AHNAK2 AJM1 AJUBA AKAP11 AKAP12 AKAP13 AKAP8 AKAP8L AKNA AKR1B1 AKT1 ALAS1 ALCAM ALDH1A1 ALDH3A1 ALDOA ALG13 ALKBH5 ALOX15 ALPK3 AMBP AMBRA1 AMD1 AMIGO2 AMN AMOTL1 AMPD2 AMZ1 ANAPC2 ANGPTL4 ANK2 ANKHD1 ANKLE2 ANKMY1 ANKRD10 ANKRD17 ANKRD30A ANKRD30BL ANKRD33B ANKRD61 ANKRD62 ANKS1B ANPEP ANTXR2 ANXA2 AP3B2 AP3D1 AP5Z1 APBA2 APBB1IP APBB2 APC2 APCDD1L APOE APOL1 APOL2 APP AQP4 ARF6 ARFRP1 ARHGAP12 ARHGAP23 ARHGAP27 ARHGAP29 ARHGAP31 ARHGAP35 ARHGAP42 ARHGAP9 ARHGEF16 ARHGEF17 ARHGEF35 ARHGEF38 ARHGEF4 ARID1A ARID1B ARID2 ARL4C ARL6IP1 ARPC3 ARPC4-TTLL3 ARRDC2 ARRDC3 ASH1L ASIC2 ASMT ASMTL ASPH ASRGL1 ASXL2 ATAD3A ATE1 ATF4 ATP13A3 ATP1A1 ATP2A2 ATP5F1A ATP6V0E1 ATP6V1F ATXN1L ATXN7L3B AURKAIP1 AURKC B2M B3GALT5 B3GALT6 B3GAT1 B4GALT7 BACH1 BAG6 BAHCC1 BAZ1B BAZ2A BCAR1 BCAR3 BCKDK BCL2 BCL2L1 BCL2L12 BCL2L13 BCLAF1 BCOR BCR BCS1L BDNF BEST2 BET1 BHMT2 BICC1 BICD2 BIN1 BIRC6 BMP8A BOD1L1 BPHL BRAP BRAT1 BRD1 BRD2 BRD3 BRD4 BRD8 BRF1 BRINP1 BRME1 BRMS1 BRPF3 BRWD3 BTBD6 C11orf68 C12orf43 C12orf57 C12orf75 C19orf25 C19orf53 C1QTNF12 C1orf115 C1orf185 C1orf198 C20orf204 C21orf140 C2CD3 C2orf81 C5orf22 C6orf47 C8orf44-SGK3 C8orf58 C8orf82 C9 CACHD1 CACTIN CALHM2 CALHM6 CAMSAP1 CAND1 CAND2 CAPG CAPN1 CAPN10 CAPN2 CAPRIN1 CAPRIN2 CARD9 CARMIL2 CASKIN2 CAVIN1 CBR1 CCAR2 CCBE1 CCDC107 CCDC112 CCDC137 CCDC138 CCDC157 CCDC196 CCDC22 CCDC28B CCDC71 CCDC74B CCDC83 CCDC85B CCDC85C CCDC86 CCDC97 CCDC9B CCN1 CCNA2 CCNB1 CCNB2 CCND1 CCND2 CCNI CCSER1 CCT5 CD101 CD151 CD24 CD276 CD2BP2 CD320 CD58 CD68 CD70 CD82 CDC14C CDC20 CDC42BPG CDC42EP2 CDC42EP3 CDC7 CDCA4 CDCP1 CDH2 CDH23 CDH6 CDIPT CDK11A CDK12 CDK13 CDK14 CDK15 CDK16 CDK4 CDK6 CDKAL1 CDKN1B CDKN2A CDR2 CDRT15L2 CDT1 CDYL CEBPG CEL CELSR1 CELSR2 CELSR3 CENPB CENPF CEP112 CEP170B CEP250 CEP68 CERS5 CES2 CFAP119 CFLAR CGNL1 CHADL CHAF1A CHLSN CHM CHRM5 CHST14 CHST2 CHST3 CIC CISD3 CITED2 CIZ1 CKAP4 CKB CLASRP CLCC1 CLDN19 CLDN25 CLDN4 CLEC1A CLINT1 CLIP2 CLIP3 CLN5 CLSPN CLSTN1 CLTC CMIP CMKLR2 CMSS1 CMTM8 CNDP1 CNIH2 CNIH3 CNN3 CNOT10 CNOT12 CNOT3 CNP CNTNAP4 COL21A1 COL4A1 COL6A2 COL6A3 COL8A1 COL9A3 COLGALT1 COQ6 COX7A1 COX7B2 COXFA4 CPD CPNE4 CPNE7 CPT1C CRADD CRCP CREB3L2 CRIM1 CRK CRKL CRMP1 CRTAP CRTC2 CSAD CSF1R CSMD3 CSNK1A1 CSNK1D CSNK1E CSNK1G2 CSNK2A3 CSRNP2 CSRP1 CSTF2 CTAGE4 CTAGE8 CTBP1 CTDP1 CTNNA1 CTNNB1 CTNND1 CTRC CTSL CTSZ CTTN CTTNBP2 CUEDC1 CUL7 CUX1 CWH43 CXCL2 CXCR4 CXXC5 CXorf51B CYB5R5 CYBA CYBRD1 CYC1 CYP20A1 CYREN CYRIA CYSLTR2 DAB2IP DAG1 DAGLB DAP DAPK1 DAPK3 DAXX DBN1 DCAF4L1 DCDC2 DCTN1 DDAH2 DDI2 DDRGK1 DDX17 DDX23 DDX24 DDX31 DDX39A DDX6 DEGS1 DENND4B DENND4C DERL1 DGKI DGKQ DHCR24 DHODH DHX15 DHX16 DHX34 DHX35 DIDO1 DLC1 DLG5 DLGAP4 DLGAP5 DLX4 DMAC1 DMPK DNAJB2 DNAJC22 DNAJC5 DNASE2 DND1 DNMBP DOK3 DOP1B DOT1L DPF1 DPP4 DPP6 DR1 DRC5 DSE DSN1 DST DTYMK DUS1L DUSP23 DVL1 DVL2 DVL3 DYNC1H1 E2F8 EAPP EBP ECE1 ECH1 EDDM3A EEA1 EEF1A1 EEF1A2 EFCAB11 EFHC2 EFNB1 EGFR EGLN1 EGLN2 EHD1 EHMT1 EIF1 EIF2AK4 EIF3B EIF3C EIF3G EIF4EBP3 EIF4G1 EIF5A2 EIF5AL1 ELF2 ELF4 ELOA EMD EME2 EML3 EML6 ENDOG ENTR1 EOMES EP300 EP400 EPB41L2 EPDR1 EPG5 EPHA2 EPHA5 EPHA6 EPHB4 EPHX3 EPN1 ERAP2 ERC1 ERCC2 ESPL1 ETNK1 ETV2 ETV3L ETV6 EVC EXOSC6 EXT1 F2RL3 FAAH2 FAAP100 FADS2 FAM111A FAM120A FAM120B FAM131A FAM133B FAM156B FAM168B FAM169A FAM171A1 FAM171B FAM186B FAM20C FAM3B FAM3C FAM47C FAM78B FAM89B FANCL FASN FAT1 FBH1 FBRS FBRSL1 FBXL14 FBXL6 FBXO27 FBXO34 FBXO46 FBXW11 FBXW5 FCGBP FCRL3 FDX2 FEM1A FEM1C FEN1 FER FERMT1 FES FGF22 FHL2 FHOD3 FICD FKBP10 FKBP8 FLII FLNA FLNB FLNC FLYWCH1 FMN2 FMNL2 FMNL3 FMO5 FN1 FNDC10 FOXO3 FOXO3B FOXP1 FOXRED2 FREM1 FRMD4A FRMD6 FRMPD1 FSCN1 FSTL1 FTCD FUCA2 FUS FUT4 FZD1 FZD5 GABPB2 GABRR2 GADD45B GAK GALNT14 GAPDH GAPVD1 GAREM1 GARIN1A GARIN2 GART GATAD2A GBA3 GBX2 GCA GCC1 GCNT1 GEMIN4 GET4 GFRA1 GGA3 GINS1 GJB2 GJC1 GLIS2 GLS GLT8D2 GLUD2 GMIP GMPR GNA15 GNAS GNB1L GNB2 GNG4 GOLGA3 GOLM2 GOLT1A GON4L GPATCH2L GPC6 GPR101 GPR137B GPR176 GPR3 GPR35 GPR68 GPRIN1 GPSM2 GPX4 GRAMD2A GRIN3B GRK2 GSE1 GSK3A GSS GSTA4 GTF3C1 GTPBP1 GTPBP2 GTPBP6 GUCD1 GUF1 GYG1 GYPC H1-0 H1-2 H1-3 H1-5 H2AC12 H2AC14 H2AC16 H2AC17 H2AC19 H2AC7 H2AC8 H2AJ H2AX H2BC11 H2BC13 H2BC15 H2BC18 H2BC21 H2BC5 H2BC9 H3-5 H3C14 H3C2 H3C3 H4C11 H4C12 H4C15 H4C16 H4C2 H4C3 H4C4 H4C5 H4C8 H6PD HAVCR1 HCN2 HCRTR1 HDDC2 HDLBP HEBP2 HECTD2 HECTD4 HELZ2 HEMK2 HERC2 HERC5 HEXB HFE HINT1 HIP1R HIPK1 HIPK2 HIPK4 HIVEP1 HJURP HK1 HK2 HLA-A HLA-B HLA-C HLA-E HMGCS1 HMOX2 HNF1B HNF4G HNRNPA0 HNRNPF HNRNPM HNRNPU HNRNPUL1 HOXA2 HOXA7 HOXB2 HOXB8 HOXD10 HPS4 HPS6 HSD11B1L HSD17B10 HSD17B8 HSD3B7 HSF1 HSF5 HSH2D HSP90AA1 HSPA12A HSPA1A HSPA1B HSPA5 HSPA8 HSPB1 HSPB8 HSPD1 HSPG2 HTT HYOU1 ICAM4 ICAM5 ICE1 ICOSLG IER2 IFFO1 IFIT1 IFIT2 IFIT3 IFITM10 IGF2BP1 IGFBP3 IGFBP4 IGFLR1 IL31RA IL32 IL34 IL4I1 IL6R IL6ST ILF3 IMPDH2 INA INCENP INO80 INSIG1 INTS1 IQANK1 IQCE IQGAP3 IRAK1 IRF2BPL IRF7 IRS1 IRS2 ISG15 IST1 ITGA2B ITGA3 ITGB1BP2 ITGB3 ITGB4 ITGB5 ITGB6 ITLN1 ITPKB ITPKC ITPR3 IVD IWS1 JADE1 JADE2 JAK1 JCAD JMJD1C JRK JUN JUNB KANK1 KANK2 KANTR KARS1 KATNAL1 KATNIP KAZN KCNE5 KCNH5 KCNIP1 KCNJ16 KCNMB3 KCNN1 KCTD1 KCTD18 KDM3B KDM4A KDM4B KDM4C KDM5C KHDRBS3 KHNYN KIAA0319L KIAA1549L KIAA1671 KIAA1958 KIAA2013 KIF3B KIF3C KIF4B KIF5B KIFC1 KIRREL1 KLC1 KLC3 KLF13 KLHDC4 KLHDC7A KLHL10 KLHL36 KLHL4 KLHL8 KMT2A KMT2B KMT2D KMT2E KNL1 KPNA2 KPNB1 KRABD4 KRT18 KRT19 KRT77 KRT8 KRT80 KYAT3 L3MBTL4 LAGE3 LAMA5 LAMC2 LARP1 LARP1B LASP1NB LAT2 LCT LDLR LDLRAD2 LEKR1 LEMD2 LENG8 LETM1 LGALS3BP LGALS8 LGSN LHX3 LILRA6 LIME1 LIMK2 LIPG LMNA LMNB1 LNPEP LOC728392 LONP1 LPP LPXN LRATD2 LRBA LRP10 LRP5 LRRC14B LRRC47 LRRC58 LRRC72 LRRN4 LRSAM1 LTBP2 LTBP3 LTBP4 LTC4S LYRM1 MACF1 MAD1L1 MAEA MAF MAFK MAGEA12 MAGEA2 MAGEA4 MAGEB18 MAGED1 MAGED2 MAGED4 MAGED4B MAL2 MAML1 MAML2 MAN2B1 MAN2B2 MANBAL MAP1B MAP1S MAP2K3 MAP3K11 MAP3K13 MAP3K9 MAPK11 MAPK13 MAPK8IP3 MAPKBP1 MARCKSL1 MARK3 MATCAP2 MATN2 MATN4 MAVS MAZ MC1R MCHR1 MCHR2 MCL1 MCM3 MCM4 MCM5 MDC1 MDH1 MDK MED10 MED13 MED16 MED22 MEGF8 MELTF MEPCE MEPE MEX3D MFHAS1 MFN2 MFSD11 MGAT1 MGLL MGST2 MICAL2 MICAL3 MICALL1 MICALL2 MIDN MIEF2 MIF MIIP MISP MITF MKI67 MKKS MLF2 MLLT1 MLXIP MMD MMP14 MMP23B MMP24OS MNMIP1 MOB3A MOCS1 MORF4L2 MOV10 MOXD1 MPND MPZL1 MRC2 MRFAP1 MROH6 MRPL12 MRPL49 MRPS12 MRPS23 MRPS24 MRPS26 MRPS30 MRTFA MSANTD1 MSL1 MSMO1 MSN MSRB2 MT1HL1 MTAP MTCH1 MTCL1 MTFR1L MTG2 MTOR MTSS2 MTUS1 MTX1 MUC1 MUC5B MUC6 MUS81 MUTYH MVP MXI1 MXRA7 MYBBP1A MYBL2 MYBPH MYC MYDGF MYH9 MYL11 MYL12B MYL6B MYL9 MYLK MYO1C MYO5C MYO9B MYOC MYOZ3 N4BP2 NACAD NACC2 NADK NANOS1 NARS2 NAV1 NAV2 NAV3 NAXD NBPF10 NBPF11 NBPF20 NBPF3 NCAPG2 NCCRP1 NCEH1 NCK2 NCKAP5L NCOA4 NCOA6 NCOR1 NCOR2 NCS1 NDRG2 NDST1 NDST2 NDUFAF3 NDUFV3 NECTIN2 NEDD9 NEFL NEGR1 NEMF NEU1 NEURL2 NF2 NFE2L1 NFIB NFIC NFIX NFKB2 NFKBIE NFKBIL1 NFRKB NGF NHSL3 NIBAN1 NID2 NKAIN3 NLGN3 NLGN4Y NLRC3 NLRP1 NNMT NOB1 NOL4L NOLC1 NOM1 NOP2 NOP53 NOSIP NPAS1 NPDC1 NPIPA7 NPIPB11 NPIPB3 NPIPB4 NPPB NRN1 NRP2 NSD1 NSD2 NT5M NTSR1 NUAK1 NUAK2 NUDCD3 NUDT2 NXPE4 NXPH4 OAS2 OCA2 OCEL1 ODAD3 OGFRL1 OGG1 OOEP OPA3 OPHN1 OPN1SW OR11H2 OR13H1 OR2B3 OR4C46 OR6C76 ORAI2 ORAI3 OTOGL OVOL3 OXR1 P3H2 P4HB PABPC1L PABPC3 PACS1 PAF1 PAFAH1B2 PAIP2 PALM2AKAP2 PALM3 PANK3 PAQR6 PARP1 PARP14 PATZ1 PBOV1 PCBP1 PCDH11X PCDH11Y PCDHA11 PCDHAC2 PCDHGC5 PCK2 PCLO PCNP PCNT PCNX1 PCNX2 PCOLCE2 PCSK5 PDAP1 PDE10A PDE3A PDE4DIP PDGFB PDIA2 PDIA4 PDK2 PDXDC1 PDXK PEX26 PEX6 PFDN5 PFKFB3 PFKL PFN1 PGAM1 PGAM4 PGAM5 PGBD1 PGK1 PGPEP1L PHACTR1 PHB1 PHF1 PHF19 PHF2 PHIP PHKG2 PHLDA1 PHLDB1 PHLDB2 PHOX2A PHYHD1 PI4KB PIGQ PIGV PIK3AP1 PIK3R3 PIK3R4 PIKFYVE PINK1 PKN1 PKP4 PLA2G4B PLAAT1 PLAGL1 PLAU PLCB4 PLD6 PLEC PLEKHA6 PLEKHF1 PLEKHG3 PLEKHO2 PLGLB2 PLIN2 PLIN3 PLK1 PLK2 PLPP4 PLS3 PLXDC2 PLXNA1 PLXNA3 PLXNB1 PMEPA1 PMF1 PML PNKD PNLDC1 PNMA2 PNMA8A PODXL2 POGK POLB POLD4 POLDIP3 POLE POLR1A POLR1C POLR2A POLR2E POLR2J3 POLR3H POM121 POMK POP7 POTEE POTEF POU2F3 POU5F2 PPIAL4F PPM1F PPM1H PPP1R10 PPP1R12B PPP1R12C PPP1R13L PPP1R18 PPP1R27 PPP1R2B PPP1R37 PPP1R9B PPP3CC PRAMEF27 PRDM10 PRDM14 PRDX2 PREX2 PRG2 PRICKLE1 PRICKLE2 PRKAG1 PRKDC PRNP PROCA1 PROSER3 PRPF8 PRR12 PRR14L PRR19 PRR35 PRR5L PRRC2B PRRC2C PSD PSD3 PSKH1 PSMB4 PSMC5 PSMD14 PSMD2 PSMD3 PSMD5 PSMD7 PSME3IP1 PSPN PTBP2 PTGER1 PTGFRN PTPN14 PTPN23 PTPRB PTPRCAP PTPRF PTPRG PTTG1IP PURA PURB PXN PYGB QPRT QTRT1 R3HCC1 RAB39A RAB39B RAB5C RAB8A RABL6 RAD23A RAI1 RALY RANBP1 RAP2B RAPGEF1 RARRES2 RASA3 RASEF RASL10A RBCK1 RBFOX2 RBM15 RBM15B RBM4 RBM44 RBM4B RBM5 RBMXL1 RBP2 RBPMS RCC2 RELB REM2 REPIN1 RERE RETREG1 REXO1 RFC2 RFLNB RFNG RFPL4B RFTN2 RFWD3 RGL2 RGPD5 RGS12 RHEX RHNO1 RHOC RHOF RHOT1 RILP RIN1 RIPOR1 RIPOR2 RLBP1 RLIM RNF112 RNF126 RNF157 RNF166 RNF168 RNF169 RNF19B RNF213 RNF24 RNF26 RNF4 ROBO2 ROCK1 ROCK2 ROGDI RPL13 RPL29 RPL41 RPL7L1 RPL8 RPN1 RPS15 RPS15A RPS29 RPS6 RPS6KA2 RPS8 RPSA2 RPTOR RPUSD1 RPUSD2 RRAGC RRAS RRBP1 RREB1 RRP36 RTN4 RUMY3 RUNX2 RUSC2 S100A10 S100A12 S100A16 SACK1G SAFB SALL3 SAMD4B SAMD5 SAP130 SARAF SATB1 SAXO1 SBF1 SCAF11 SCAND1 SCO1 SCRIB SCRN1 SCX SDC2 SEC14L6 SEC23B SEC63 SELENOM SEMA4D SEMA5A SEMA6D SENP5 SEPHS2 SEPTIN9 SERBP1 SERF2 SERINC2 SERP1 SERPINA1 SERPINE1 SERPINF2 SERPINH1 SESN2 SETD1A SETD1B SF3A2 SF3B1 SFRP1 SFT2D3 SFXN5 SGCE SGCG SGTA SH2B1 SH3BP4 SH3GLB2 SHC4 SHCBP1L SHH SHISA2 SHISA9 SHLD2 SHROOM2 SIK1 SIL1 SINHCAF SIPA1 SIPA1L1 SIX5 SKI SLC10A3 SLC13A2 SLC19A1 SLC1A4 SLC1A5 SLC23A3 SLC25A17 SLC25A25 SLC25A29 SLC25A32 SLC25A34 SLC25A42 SLC26A11 SLC2A1 SLC30A10 SLC34A3 SLC35E2B SLC35E4 SLC35F6 SLC35G4 SLC38A10 SLC38A8 SLC39A6 SLC39A7 SLC39A8 SLC3A2 SLC43A3 SLC46A3 SLC48A1 SLC4A2 SLC51A SLC5A1 SLC5A10 SLC5A11 SLC5A4 SLC66A1 SLC68A1 SLC6A13 SLFN11 SLITRK2 SMARCA2 SMCR8 SMG9 SMIM10L2A SMIM17 SMIM29 SMKR1 SMN1 SMO SMOC1 SMTN SNAI2 SNAPC4 SND1 SNRNP200 SNRNP48 SNRPE SNU13 SNURF SNX19 SNX22 SNX27 SNX33 SOAT2 SOST SOWAHB SOX4 SOX6 SPAG9 SPATC1L SPC24 SPDEF SPDYA SPDYE2B SPECC1L SPEM1 SPEN SPHK1 SPIDR SPIN4 SPMAP2L SPMIP5 SPOCK1 SPP1 SPPL3 SPRY2 SPTBN1 SPTBN2 SPTBN5 SPTY2D1 SQLE SQSTM1 SRCAP SREBF2 SRGAP1 SRP68 SSH1 SSR2 SSTR3 ST14 ST6GAL1 ST6GALNAC5 STAB1 STAC STARD8 STARD9 STAT1 STAT3 STAU1 STEAP1B STK11 STMN3 STPG4 STT3B STX11 SUGP2 SUMO1 SUN2 SURF6 SUSD1 SUSD2 SVIL SWI5 SYDE1 SYK SYMPK SYNGR3 SYT15 SYTL1 SZRD1 TACSTD2 TADA1 TAF11 TAF13 TAGLN2 TAOK2 TAOK3 TASOR2 TATDN2 TAX1BP3 TBC1D22A TBC1D28 TBC1D8B TBC1D9 TBC1D9B TBCA TBKBP1 TBX6 TCAF1 TCAF2 TCERG1 TCF19 TCF20 TCFL5 TCOF1 TDRD12 TDRD5 TECPR2 TEDC2 TEF TEKTIP1 TENM3 TENT5D TEP1 TET3 TEX13B TEX2 TEX36 TFCP2L1 TFE3 TFPT TFRC TGFA TGFB1 TGFB1I1 TGFB3 TGFBI TGFBR2 TGIF2 TGIF2LX TGM2 TGOLN2 THAP3 THAP4 THBS1 THUMPD1 TIGD6 TIMM13 TIMM50 TINAGL1 TINCR TJP1 TJP2 TKFC TKT TMBIM6 TMCO4 TMED1 TMEM106A TMEM121B TMEM129 TMEM132A TMEM160 TMEM178B TMEM184C TMEM187 TMEM201 TMEM234 TMEM242 TMEM265 TMEM44 TMEM47 TMEM88 TMPO TMSB10 TMX3 TNC TNFAIP1 TNFAIP2 TNFRSF12A TNFRSF19 TNFRSF21 TNFSF10 TNIP1 TNPO3 TNRC18 TOB2 TOMM40 TOMM6 TONSL TOR4A TP53BP1 TP53BP2 TPBG TPI1 TPM1 TPM2 TPRN TRABD2A TRAF1 TRAF7 TRAP1 TRAPPC10 TRAPPC12 TRAPPC3 TRAPPC9 TRIM24 TRIM26 TRIM33 TRIM56 TRIM58 TRIM65 TRIM8 TRIO TRIOBP TRIP10 TRIP12 TRIP6 TRIR TRMT1 TRO TRPS1 TRPT1 TSC22D2 TSEN34 TSHB TSHZ3 TSLP TSPAN4 TSPAN9 TSR2 TSSC4 TTC23L TTC33 TTC9C TTLL12 TTLL4 TUBA1A TUBA1B TUBA1C TUBA3E TUBA4B TUBB TUBB2A TUBB2B TUBB3 TUBB4B TUBB6 TUBGCP6 TULP4 TUT7 TWSG1 TXLNA TXNDC5 TXNIP TXNL4B TXNRD1 TYK2 UBAC2 UBASH3B UBB UBC UBE2D4 UBE2L6 UBE2O UBE2S UBN1 UBQLN1 UBR4 UBTF UCK1 UCKL1 UFSP1 UGT1A5 UGT1A6 UPF1 UQCR11 USF2 USP10 USP19 USP22 USP36 USP42 USP43 USP9X UTP14A VAMP5 VASP VAT1 VAV2 VCAM1 VCAN VCL VCP VEGFA VHLL VIM VIRMA VOPP1 VPS13D VPS51 VPS9D1 VWA7 VWA8 WDR24 WDR37 WDR5 WDTC1 WFIKKN1 WFS1 WHR1 WIPF1 WNK1 WNK4 WNT5B WWC1 WWP2 XKR9 XPC XPO6 XRCC5 YBEY YBX1 YBX2 YOD1 YTHDC1 YTHDF1 YTHDF2 YTHDF3 YWHAQ YWHAZ YY1 ZBED1 ZBTB10 ZBTB38 ZBTB4 ZBTB7A ZBTB7B ZC3H12A ZC3H12C ZC3H18 ZC3H3 ZC3HAV1 ZDHHC7 ZFAND3 ZFHX3 ZFP36L1 ZFYVE1 ZFYVE21 ZHX2 ZIK1 ZKSCAN1 ZMIZ2 ZMYM3 ZMYM4 ZNF106 ZNF121 ZNF217 ZNF229 ZNF239 ZNF276 ZNF286A ZNF317 ZNF318 ZNF335 ZNF385A ZNF394 ZNF417 ZNF44 ZNF440 ZNF460 ZNF462 ZNF469 ZNF48 ZNF485 ZNF486 ZNF496 ZNF511 ZNF513 ZNF544 ZNF549 ZNF554 ZNF564 ZNF573 ZNF576 ZNF593 ZNF598 ZNF608 ZNF609 ZNF629 ZNF660 ZNF665 ZNF668 ZNF669 ZNF687 ZNF701 ZNF763 ZNF768 ZNF770 ZNF777 ZNF8 ZNF81 ZNF83 ZNF875 ZNF888 ZP4 ZRANB3 ZSCAN1 ZSCAN18

Column: 18_2023_5107_MOESM7_ESM.xlsx-NAT10-RIP-1_n_NAT10-RIP-2-Unnamed_29
Genes (1929): A3GALT2 AAR2 AATF ABCA1 ABCA7 ABCB4 ABCB6 ABCC10 ABCF3 ABHD17A ABL1 ABR ACIN1 ACP6 ACSF3 ACTB ACTG1 ACTMAP ACTN1 ACTR3C ACVRL1 ADAM30 ADAMTS1 ADAMTS13 ADAR ADAT1 ADD1 ADGRG3 ADGRL2 ADNP ADRA1B ADRM1 ADSS1 AEBP2 AFAP1L1 AFDN AFF1 AFF4 AFG2B AFG3L2 AGAP4 AGAP6 AGMAT AGPAT2 AGPAT3 AGR2 AGRN AHCY AHNAK AHNAK2 AJM1 AJUBA AKAP11 AKAP12 AKAP13 AKAP8 AKAP8L AKNA AKR1B1 ALAS1 ALCAM ALDH1A1 ALDH3A1 ALDOA ALG13 ALKBH5 ALOX15 ALPK3 AMBP AMBRA1 AMD1 AMIGO2 AMN AMOTL1 AMPD2 AMZ1 ANAPC2 ANGPTL4 ANK2 ANKLE2 ANKMY1 ANKRD10 ANKRD17 ANKRD30A ANKRD30BL ANKRD33B ANKRD61 ANKRD62 ANKS1B ANTXR2 ANXA2 AP3B2 AP3M1 AP5Z1 APBA2 APBB1IP APBB2 APC2 APOE APOL1 APOL2 APP AQP4 ARF6 ARFRP1 ARHGAP12 ARHGAP17 ARHGAP23 ARHGAP27 ARHGAP29 ARHGAP31 ARHGAP35 ARHGAP42 ARHGAP9 ARHGEF16 ARHGEF17 ARHGEF35 ARHGEF38 ARHGEF4 ARID1A ARID2 ARL4C ARPC3 ARPC4 ARRDC2 ARRDC3 ASIC2 ASMT ASMTL ASPH ASRGL1 ATAD3A ATE1 ATF4 ATP13A3 ATP1A1 ATP2A2 ATP5F1A ATP6V0E1 ATP6V1F ATPSCKMT ATXN1L ATXN2L ATXN7L3B AURKAIP1 AURKC B2M B3GALT5 B3GAT1 B3GAT3 BACH1 BAG6 BAZ1B BAZ2A BCAR1 BCKDK BCL2 BCL2L1 BCL2L12 BCL2L13 BCLAF1 BCOR BCR BDNF BEST2 BET1 BHMT2 BICC1 BICD2 BIN1 BIRC6 BLTP3A BMP8A BOD1L1 BPHL BRAP BRAT1 BRD1 BRD2 BRD3 BRD4 BRINP1 BRME1 BRMS1 BRPF3 BRWD3 BTBD6 C11orf21 C11orf68 C12orf43 C12orf57 C12orf75 C19orf25 C1QTNF12 C1orf115 C1orf185 C1orf198 C20orf204 C2CD3 C2orf81 C6orf47 C8orf58 C8orf82 C9 CACHD1 CACNA1F CACTIN CADM1 CALHM2 CALHM6 CALR CALU CAMSAP1 CAND1 CAND2 CAPG CAPN1 CAPN12 CAPN2 CAPNS1 CAPRIN1 CAPRIN2 CARD9 CARMIL2 CASKIN2 CAVIN1 CBR1 CCAR2 CCBE1 CCDC107 CCDC112 CCDC137 CCDC138 CCDC196 CCDC28B CCDC74B CCDC83 CCDC85B CCDC85C CCDC86 CCDC97 CCDC9B CCM2 CCN1 CCNA2 CCNB1 CCNB2 CCND1 CCND2 CCNI CCSER1 CD101 CD151 CD24 CD276 CD2BP2 CD320 CD58 CD68 CD70 CD82 CDC14C CDC20 CDC42BPG CDC42EP2 CDC42EP3 CDC7 CDCA4 CDCA5 CDCP1 CDH2 CDH23 CDH6 CDK12 CDK13 CDK14 CDK15 CDK16 CDK4 CDK6 CDKAL1 CDKN1B CDKN2A CDR2 CDRT15L2 CDT1 CDYL CEBPG CEL CELSR1 CELSR2 CELSR3 CENPB CENPF CEP112 CEP170B CEP250 CEP68 CERCAM CERS5 CES2 CFAP119 CFL1 CFLAR CGNL1 CHADL CHM CHRM5 CHST11 CHST14 CHST2 CHST3 CIAO1 CIC CINP CITED2 CIZ1 CKAP4 CKB CLASP1 CLASRP CLCC1 CLDN19 CLDN25 CLDN4 CLEC18A CLEC1A CLINT1 CLIP3 CLN5 CLSPN CLTC CMIP CMKLR2 CMSS1 CMTM8 CNDP1 CNIH2 CNIH3 CNN2 CNN3 CNOT10 CNOT12 CNP CNTNAP4 COL21A1 COL4A1 COL6A2 COL6A3 COL8A1 COL9A3 COLGALT1 COQ6 COX7B2 COXFA4 CPD CPLX1 CPNE4 CPNE7 CPT1C CRADD CRCP CREB3 CREB3L2 CRIM1 CRK CRKL CRMP1 CRTAP CRTC2 CSAD CSF1R CSMD3 CSNK1A1 CSNK1E CSNK1G2 CSNK2A3 CSRP1 CSTF2 CTAGE4 CTAGE8 CTBP1 CTDP1 CTNNA1 CTNNB1 CTNND1 CTRC CTSL CTSZ CTTN CTTNBP2 CUEDC1 CUL7 CUX1 CWH43 CXCL17 CXCL2 CXCR4 CXXC5 CXorf51B CYB5R5 CYBA CYBRD1 CYC1 CYP2W1 CYREN CYRIA CYSLTR2 CYTH3 DAB2IP DAG1 DAGLB DAP DAPK1 DAPK3 DAXX DBN1 DCAF11 DCAF4L1 DCDC2 DCTN1 DDAH2 DDI2 DDRGK1 DDX17 DDX23 DDX24 DDX31 DDX39A DDX41 DDX6 DEGS1 DENND4B DENND4C DERL1 DGKI DHCR24 DHODH DHX15 DHX16 DHX34 DHX35 DIDO1 DLC1 DLG5 DLGAP4 DLGAP5 DLX4 DMAC1 DMPK DNAJB2 DNAJC22 DNAJC5 DNASE2 DND1 DNMBP DNMT1 DOP1B DOT1L DPP4 DPP6 DR1 DRC5 DROSHA DSE DSN1 DST DTNB DTYMK DUS1L DUSP23 DUSP3 DVL2 DVL3 DYNC1H1 E2F8 EAPP EBP ECE1 ECH1 EDDM3A EEA1 EEF1A1 EEF1A2 EFHC2 EFNB1 EGFR EGLN1 EGLN2 EHBP1L1 EHD1 EHD2 EHMT1 EIF1 EIF2AK4 EIF3B EIF4EBP3 EIF4G1 EIF5A2 EIF5AL1 EIPR1 ELF2 ELF4 ELOA ENDOG ENTR1 EOMES EP300 EP400 EPB41L2 EPDR1 EPG5 EPHA2 EPHA5 EPHA6 EPHB4 EPHX3 EPN1 EPRS1 EPS8L1 ERAP2 ERC1 ERCC2 ESPL1 ETNK1 ETV2 ETV3L ETV6 EVC EXOSC6 EXT1 FAAH2 FAAP100 FAM111A FAM120A FAM120B FAM131A FAM133B FAM156B FAM168B FAM169A FAM171A1 FAM171B FAM186B FAM20C FAM3B FAM3C FAM47C FAM78B FANCL FAT1 FBH1 FBRS FBRSL1 FBXL14 FBXL19 FBXL6 FBXO27 FBXO34 FBXO46 FBXW11 FBXW5 FCGBP FCRL3 FDX2 FEM1A FEM1C FEN1 FER FERMT1 FES FHL2 FHOD3 FICD FKBP10 FKBP2 FKBP8 FLII FLNA FLNC FLYWCH1 FMN2 FMNL2 FMO5 FN1 FNDC10 FOXO3B FOXP1 FOXRED2 FREM1 FRMD4A FRMD6 FRMPD1 FSCN1 FSTL1 FSTL3 FTCD FUCA2 FUS FUT4 FZD1 FZD5 GABPB2 GABRR2 GADD45B GALK1 GALNT14 GAPDH GAREM1 GARIN1A GARIN2 GATAD2A GBA3 GBX1 GBX2 GCA GCC1 GCNT1 GEMIN4 GET4 GFRA1 GGA3 GJB2 GJC1 GLE1 GLIS2 GLS GLT8D2 GLUD2 GMIP GMPR GNA15 GNAI2 GNAS GNAT2 GNB1L GNB2 GNG4 GOLGA3 GOLM2 GOLT1A GON4L GPATCH2L GPC6 GPR101 GPR137B GPR176 GPR3 GPR35 GPR68 GPRIN1 GPS1 GPSM2 GPX4 GRAMD2A GRK2 GSE1 GSG1L GSS GSTA4 GTF2IRD1 GTF3C1 GTPBP2 GTPBP6 GUCD1 GUF1 GYG1 GYPC H1-0 H1-2 H1-3 H1-5 H2AC12 H2AC14 H2AC16 H2AC17 H2AC19 H2AC7 H2AC8 H2AJ H2AX H2BC11 H2BC13 H2BC15 H2BC18 H2BC21 H2BC5 H2BC9 H3-5 H3C14 H3C2 H3C3 H4C11 H4C12 H4C15 H4C16 H4C2 H4C3 H4C4 H4C5 H4C8 H6PD HAVCR1 HCN2 HDAC7 HDDC2 HDLBP HEBP2 HECTD2 HECTD4 HELZ2 HEMK2 HERC2 HERC5 HEXB HFE HINT1 HIP1R HIPK1 HIPK2 HIPK4 HIVEP1 HIVEP2 HJURP HK1 HLA-A HLA-B HLA-C HLA-E HMGCS1 HMOX2 HNF1B HNF4G HNRNPA0 HNRNPF HNRNPU HNRNPUL1 HOXA7 HOXB2 HOXB9 HOXD10 HPS4 HPS6 HSD11B1L HSD17B10 HSD17B8 HSD3B7 HSF5 HSH2D HSP90AA1 HSPA12A HSPA1A HSPA1B HSPA5 HSPA8 HSPB1 HSPB8 HSPG2 HTT HYOU1 ICAM4 ICE1 ICOSLG IDH1 IDUA IFFO1 IFIT1 IFIT2 IFIT3 IFITM10 IFT20 IGF2BP1 IGFBP3 IGFBP4 IGFLR1 IL17RA IL31RA IL32 IL34 IL4I1 IL6R IL6ST ILF3 IMPDH2 INA INCENP INO80 INSIG1 INTS1 IQGAP3 IRAK1 IRF2BPL IRGQ IRS1 IRS2 ISG15 IST1 ITGA2B ITGA3 ITGB1BP2 ITGB3 ITGB6 ITGB8 ITLN1 ITPKB IVD IWS1 IZUMO4 JADE1 JADE2 JAK1 JCAD JMJD1C JRK JUN JUNB KANK1 KANK2 KANTR KARS1 KATNAL1 KATNIP KAZN KCNE5 KCNH5 KCNIP1 KCNJ16 KCNMB3 KCNN1 KCTD1 KDM3B KDM4A KDM4B KDM4C KDM5C KHDRBS3 KHNYN KIAA0319L KIAA1549L KIAA1671 KIAA1958 KIAA2013 KIF20A KIF24 KIF3B KIF3C KIF4B KIF5B KIFC1 KIRREL1 KLC1 KLC3 KLF13 KLHDC4 KLHDC7A KLHL36 KLHL4 KLHL8 KMT2A KMT2B KMT2D KMT2E KNL1 KPNA2 KPNB1 KRABD4 KRT18 KRT19 KRT77 KRT8 KRT80 KYAT3 L3MBTL4 LAGE3 LAMA5 LAMB3 LAMC2 LARP1 LARP1B LASP1NB LAT2 LCT LDLRAD2 LEMD2 LENG1 LENG8 LETM1 LETMD1 LGALS3BP LGALS8 LGSN LHX3 LILRA6 LIME1 LIMK2 LIPG LMNA LMNB1 LNPEP LOC728392 LONP1 LPIN2 LPP LPXN LRATD2 LRBA LRP10 LRP5 LRRC14B LRRC47 LRRC58 LRRC72 LRRN4 LTBP2 LTBP3 LTBP4 LTC4S LYRM1 MACF1 MAD1L1 MAEA MAF MAFK MAGEA2 MAGEA4 MAGEA6 MAGEB18 MAGED1 MAGED2 MAGED4 MAL2 MAMDC2 MAML1 MAML2 MAN2B1 MANBAL MAP1B MAP1S MAP2K3 MAP3K11 MAP3K13 MAP3K9 MAPK11 MAPK13 MAPK8IP3 MAPKAP1 MAPKBP1 MARCKSL1 MAST2 MATCAP2 MATN2 MATN4 MAVS MAZ MC1R MCHR1 MCHR2 MCL1 MCM2 MCM3 MCM3AP MCM4 MCM5 MDC1 MDH1 MDK MEA1 MED10 MED13 MED16 MED22 MEGF8 MELTF MEPCE MEPE MESP2 MEX3D MFHAS1 MFN2 MFSD11 MGAT1 MGLL MGST2 MICAL2 MICAL3 MICALL1 MICALL2 MIDN MIEF2 MIF MIIP MISP MITF MKI67 MKKS MLF2 MLLT1 MLXIP MMD MMP14 MMP23B MMP24OS MNMIP1 MOCS1 MORF4L2 MOV10 MOXD1 MPZL1 MRC2 MRFAP1 MRPL12 MRPL49 MRPS12 MRPS23 MRPS24 MRPS26 MRPS30 MRTFA MRTFB MSANTD1 MSL1 MSMO1 MSN MSRB2 MT1HL1 MTAP MTCL1 MTCL2 MTFR1L MTG2 MTOR MTSS2 MTUS1 MUC1 MUC5B MUC6 MUTYH MVP MXI1 MXRA7 MYBBP1A MYBL2 MYBPH MYC MYH9 MYL11 MYL12B MYL6B MYL9 MYLK MYO1C MYO5C MYO9B MYOC MYOZ3 N4BP2 NACC2 NADK NAIF1 NANOS1 NAPRT NARS2 NAV1 NAV2 NAV3 NAXD NBEAL1 NBPF10 NBPF11 NBPF20 NBPF3 NCAPG2 NCCRP1 NCEH1 NCK2 NCKAP5L NCOA4 NCOA6 NCOR1 NCOR2 NCS1 NDRG2 NDST1 NDST2 NDUFA3 NDUFAF8 NDUFV3 NECTIN2 NEDD9 NEFL NEGR1 NEMF NEU1 NEURL2 NF2 NFE2L1 NFIB NFIC NFIX NFKB2 NFKBIE NFKBIL1 NFRKB NGF NHSL3 NIBAN1 NIBAN2 NID2 NINL NKAIN3 NKPD1 NLGN3 NLGN4Y NLRC3 NLRP1 NNMT NNT NOB1 NOL4L NOLC1 NOM1 NOP2 NOSIP NPAS1 NPIPA7 NPIPB11 NPIPB3 NPIPB4 NPPB NRN1 NRP2 NSD1 NSD2 NT5M NUAK1 NUAK2 NUBP2 NUDCD3 NXPE4 NXPH4 OAS2 OCA2 OCEL1 ODAD3 OGFRL1 OGG1 OOEP OPA3 OPHN1 OR11H2 OR13H1 OR2B3 OR4C46 OR6C76 OTOGL OVOL3 OXR1 P2RX2 P3H4 P4HB PABPC1L PABPC3 PAF1 PAFAH1B1 PAFAH1B2 PAIP2 PALM2AKAP2 PALM3 PANK3 PAQR6 PARP1 PARP14 PARP2 PATZ1 PBOV1 PCDH11X PCDH11Y PCDHA11 PCDHAC2 PCDHGC5 PCLO PCNP PCNT PCNX1 PCNX2 PCOLCE2 PCSK5 PDE10A PDE3A PDE4DIP PDGFB PDK2 PDXDC1 PDXK PEF1 PEG10 PEX26 PEX39 PEX6 PFDN5 PFKFB3 PFKL PFN1 PGAM1 PGAM4 PGAM5 PGBD1 PGK1 PGPEP1L PHACTR1 PHACTR4 PHB1 PHF1 PHF19 PHF2 PHF20 PHIP PHKG2 PHLDA1 PHLDB2 PHOX2A PHRF1 PHYHD1 PI16 PI4KB PIGV PIK3AP1 PIK3R4 PKN1 PLA2G4B PLAAT1 PLAGL1 PLAU PLCB4 PLD6 PLEC PLEKHA6 PLEKHF1 PLEKHG2 PLEKHG3 PLEKHO2 PLGLB2 PLIN2 PLIN3 PLK1 PLK2 PLPP4 PLS3 PLXDC2 PLXNA1 PLXNA3 PLXNB1 PMEPA1 PMF1 PML PNKD PNLDC1 PNMA2 PNMA8A PODXL2 POGK POLA1 POLB POLD4 POLR1A POLR2A POLR2J3 POLR3H POLRMT POMK POMT1 POP7 POTEE POTEF POU2F3 POU5F1B POU5F2 PPIAL4F PPIB PPM1F PPM1H PPP1R10 PPP1R12B PPP1R13L PPP1R18 PPP1R27 PPP1R2B PPP1R9B PPP3CC PRAM1 PRAMEF27 PRDM10 PRDM14 PRDX2 PREX2 PRG2 PRICKLE1 PRICKLE2 PRKAG1 PRKDC PRNP PROCA1 PROSER3 PRPF40B PRPF8 PRR12 PRR14L PRR35 PRRC2B PRRC2C PSD PSD3 PSKH1 PSMB4 PSMC5 PSMD14 PSMD2 PSMD3 PSMD7 PSME3IP1 PSPN PTBP2 PTCD1 PTGER1 PTGFRN PTPN14 PTPN23 PTPRB PTPRCAP PTPRF PTPRG PTTG1IP PURA PURB PVR PXN PYGB QPRT QTRT1 R3HCC1 RAB39A RAB39B RAB5C RAB8A RABL6 RAD23A RAP2B RAPGEF1 RARRES2 RASA3 RASEF RBCK1 RBFOX2 RBM15 RBM15B RBM4 RBM44 RBM4B RBM5 RBMXL1 RBP2 RBPMS RCC2 RELB RENBP REPIN1 RERE RETREG1 RETREG2 REXO1 RFPL4B RFTN2 RFWD3 RGL2 RGPD5 RGS11 RGS12 RHEX RHNO1 RHOC RHOF RHOT1 RILP RIN1 RIPOR2 RLBP1 RLIM RNF112 RNF157 RNF168 RNF169 RNF19B RNF213 RNF216 RNF24 RNF26 RNF4 ROBO2 ROCK1 ROCK2 ROGDI RPL13 RPL29 RPL41 RPL8 RPN1 RPS15 RPS15A RPS29 RPS6 RPS6KA2 RPS8 RPSA2 RPTOR RPUSD1 RPUSD2 RRAGC RRAS RRBP1 RRP7A RTN4 RUMY3 RUNX2 RUSC2 S100A10 S100A12 S100A16 SACK1G SAFB SALL3 SAMD4B SAMD5 SAP130 SAPCD2 SARAF SARDH SATB1 SAXO1 SBF1 SBNO2 SCAF11 SCO1 SCRIB SCRN1 SCX SDC2 SEC14L6 SEC16A SEC23B SEC63 SECISBP2L SELENOM SEMA4D SEMA5A SEMA6D SENP5 SEPHS2 SEPTIN9 SERBP1 SERF2 SERINC2 SERP1 SERPINA1 SERPINE1 SERPINF2 SERPINH1 SESN2 SETD1B SF3B1 SF3B2 SFRP1 SFXN5 SGCG SH3BP4 SH3GL1 SH3GLB2 SHCBP1L SHH SHISA2 SHISA9 SHLD2 SHROOM2 SIK1 SIL1 SIN3B SINHCAF SIPA1 SIPA1L1 SIPA1L3 SIVA1 SKI SLC10A3 SLC13A2 SLC19A1 SLC1A4 SLC1A5 SLC25A17 SLC25A32 SLC25A34 SLC25A42 SLC26A11 SLC2A1 SLC35E2B SLC35E4 SLC35F6 SLC35G4 SLC38A8 SLC39A6 SLC39A7 SLC39A8 SLC3A2 SLC43A3 SLC46A3 SLC4A2 SLC51A SLC5A1 SLC5A10 SLC5A11 SLC5A4 SLC66A1 SLC68A1 SLC6A13 SLFN11 SLITRK2 SMARCA2 SMG1 SMG9 SMIM10L2A SMIM17 SMIM29 SMKR1 SMN1 SMOC1 SMTN SNAI2 SNAPC4 SND1 SNF8 SNRNP48 SNRPE SNURF SNX19 SNX27 SNX33 SNX8 SOAT2 SOWAHB SOX4 SOX6 SPAG9 SPATC1L SPATS2L SPC24 SPDEF SPDYA SPDYE2B SPECC1L SPEM1 SPEN SPHK1 SPIDR SPIN4 SPMAP2L SPMIP5 SPOCK1 SPP1 SPPL3 SPRY2 SPTAN1 SPTBN1 SPTBN2 SPTBN5 SPTY2D1 SQLE SQSTM1 SREBF2 SRGAP1 SSH1 SSR1 SSR2 SSTR3 ST14 ST6GAL1 ST6GALNAC5 STAB1 STAC STARD8 STARD9 STAT1 STAT3 STAU1 STEAP1B STK11 STMN3 STPG4 STT3B STX10 STX11 SUGP2 SUMO1 SUN2 SURF6 SUSD1 SUSD2 SVIL SYDE1 SYK SYMPK SYNGR3 SYT15 SYTL1 SZRD1 TACC3 TACSTD2 TADA1 TAGLN2 TAOK2 TAOK3 TASOR2 TATDN2 TAX1BP3 TBC1D10A TBC1D22A TBC1D28 TBC1D8B TBC1D9B TBCA TBKBP1 TBX6 TCAF1 TCAF2 TCERG1 TCF19 TCF20 TCFL5 TCOF1 TDP1 TDRD12 TDRD3 TDRD5 TEDC2 TEF TEKTIP1 TENM3 TENT5D TET3 TEX13B TEX2 TEX36 TFE3 TFRC TGFA TGFB1 TGFB1I1 TGFB3 TGFBI TGFBR2 TGIF2-RAB5IF TGIF2LX TGM2 TGOLN2 THAP3 THAP4 THBS1 THOP1 THSD4 THUMPD1 TIGD6 TIMM13 TIMM50 TINAGL1 TINCR TJAP1 TJP2 TKFC TKT TMBIM6 TMCO4 TMED1 TMED9 TMEM106A TMEM132A TMEM160 TMEM178B TMEM184C TMEM201 TMEM203 TMEM234 TMEM242 TMEM265 TMEM44 TMEM47 TMEM88 TMPO TMSB10 TMX3 TNC TNFAIP2 TNFRSF12A TNFRSF19 TNFRSF21 TNFRSF4 TNFSF10 TNIP1 TNPO3 TNRC18 TNRC6B TOB2 TOMM22 TOMM40 TOMM6 TONSL TOP3A TOR3A TOR4A TP53BP1 TP53BP2 TPBG TPI1 TPM1 TPM2 TPRN TRABD2A TRAF1 TRAF6 TRAF7 TRAP1 TRAPPC10 TRAPPC3 TRAPPC9 TRIM24 TRIM26 TRIM33 TRIM56 TRIM58 TRIM65 TRIM8 TRIO TRIOBP TRIP10 TRIP12 TRIP6 TRIR TRO TRPS1 TSC22D2 TSEN34 TSHZ3 TSLP TSPAN2 TSPAN33 TSPAN4 TSPAN9 TSPYL4 TSR2 TSSC4 TTC23L TTC33 TTC9C TTLL12 TTLL4 TUBA1A TUBA1B TUBA1C TUBA3E TUBA4B TUBB TUBB2A TUBB2B TUBB3 TUBB4B TUBB6 TUBGCP6 TULP4 TUT7 TWSG1 TXLNA TXNDC5 TXNIP TXNL4B TXNRD1 TYK2 UBAC2 UBASH3B UBB UBE2L6 UBE2S UBN1 UBR4 UBTF UFSP1 UGCG UGT1A5 UGT1A6 UPF1 UQCR11 URGCP-MRPS24 USF2 USP10 USP19 USP22 USP36 USP42 USP43 USP9X UTP14A VAMP5 VASP VAT1 VCAM1 VCAN VCP VCPIP1 VEGFA VHLL VIM VIRMA VOPP1 VPS13D VPS53 VWA7 VWA8 WDR24 WDR33 WDR37 WDR6 WDTC1 WFIKKN1 WFS1 WHR1 WIPF1 WNK1 WNK4 WNT5B WWC1 XKR9 XPC XRCC5 XRCC6 YBX1 YBX2 YOD1 YTHDC1 YTHDF1 YTHDF2 YTHDF3 YWHAQ YWHAZ YY1 ZACN ZBED1 ZBTB10 ZBTB22 ZBTB38 ZBTB4 ZBTB7A ZBTB7B ZC3H12A ZC3H12C ZC3H18 ZC3H3 ZC3HAV1 ZDHHC7 ZFAND3 ZFHX3 ZFP36L1 ZFYVE1 ZFYVE21 ZHX2 ZKSCAN1 ZMIZ2 ZMYM3 ZMYM4 ZNF106 ZNF121 ZNF135 ZNF142 ZNF217 ZNF229 ZNF239 ZNF276 ZNF286A ZNF317 ZNF318 ZNF320 ZNF335 ZNF385A ZNF394 ZNF417 ZNF44 ZNF440 ZNF460 ZNF462 ZNF469 ZNF48 ZNF485 ZNF486 ZNF496 ZNF511 ZNF512B ZNF513 ZNF530 ZNF544 ZNF549 ZNF554 ZNF564 ZNF573 ZNF593 ZNF608 ZNF609 ZNF629 ZNF646 ZNF660 ZNF665 ZNF669 ZNF687 ZNF701 ZNF763 ZNF768 ZNF770 ZNF777 ZNF8 ZNF81 ZNF83 ZNF875 ZP4 ZRANB3 ZSCAN18 ZSWIM4
